Gene lists read by software from the paper's tables and supplementary files (Rummagene). Names were converted to human gene symbols, whatever the organism studied; row order is not kept.

Genes (1399): AAGAB, AAK1, AARS1, ABCA2, ABCB1, ABHD2, ABL1, ACAA1, ACAD9, ACAT2, ACD, ACE, ACIN1, ACOX1, ACP1, ACSL3, ACTB, ACTL6A, ACTN1, ACTR1A, ACTR5, ACVR1, ADAR, ADCYAP1R1, ADD1, ADGRB1, ADGRB2, ADGRG1, ADIPOR2, ADO, ADPGK, AGAP1, AGAP2, AGGF1, AGTRAP, AHCYL2, AHNAK, AIFM3, AK1, AK4, AKAP11, AKIP1, AKIRIN2, AKT1S1, AKT2, AKT3, ALAS1, ALDH6A1, AMER2, AMIGO1, AMPD2, AMPH, ANGEL1, ANGEL2, ANK2, ANK3, ANKFY1, ANKRD54, ANO3, ANP32E, AP1B1, AP1S1, AP2B1, AP2M1, AP2S1, AP3B1, AP3D1, APBA1, APBA2, APBB2, APH1A, APH1B, APOLD1, ARAP1, ARC, ARF3, ARFGAP2, ARFRP1, ARGLU1, ARHGAP12, ARHGAP23, ARHGAP33, ARHGAP35, ARHGAP44, ARHGAP5, ARHGEF10L, ARHGEF17, ARHGEF37, ARL14EP, ARL2, ARL3, ARL6IP1, ARLN, ARNT2, ARRDC2, ASAH1, ASCC2, ASPHD2, ASPSCR1, ATCAY, ATF3, ATG13, ATG9A, ATP10A, ATP1A2, ATP1A3, ATP1B2, ATP1B3, ATP5F1C, ATP5IF1, ATP5MC3, ATP5MJ, ATP6V1E1, ATP8A2, ATRN, ATXN7L3, AUP1, B4GALNT1, B4GALT2, B4GALT7, BACE1, BAD, BAG3, BCAM, BCAR1, BCAS2, BCL2L2, BET1L, BHLHE40, BIN1, BLTP1, BNIP2, BNIP3L, BOD1, BRAT1, BRI3BP, BRINP2, BRSK2, BRWD1, BSCL2, BSDC1, BSG, BSN, BTBD10, BTRC, C14orf119, C1orf198, C1orf21, C22orf39, C5orf22, CACNG4, CACTIN, CADM3, CALCOCO1, CALD1, CALM1, CALM3, CALU, CAMK1G, CAMK2A, CAMK2N2, CAMKK2, CAMKV, CANX, CAPN1, CAPN10, CAPN2, CARNS1, CAVIN2, CBX1, CBX6, CBX7, CC2D1A, CCAR2, CCDC107, CCDC159, CCDC85C, CCDC88A, CCND3, CCP110, CCSER2, CCT2, CD22, CD2BP2, CD34, CD47, CDC27, CDC34, CDC42BPA, CDC42BPB, CDC42EP1, CDC50A, CDH11, CDH20, CDH5, CDIP1, CDK17, CDK9, CDKN1B, CDR2L, CDYL2, CELF1, CELF2, CELSR2, CEND1, CEP170B, CEPT1, CERS2, CFDP1, CGNL1, CHCHD10, CHCHD6, CHD2, CHD4, CHERP, CHGB, CHMP1B, CHMP2B, CHMP6, CIC, CIITA, CIRBP, CLASP1, CLCN3, CLCN6, CLDN5, CLEC3B, CLIC4, CLIP1, CLIP2, CLIP4, CLTB, CLU, CLUH, CMBL, CMTM5, CMTR1, CNN3, CNNM1, CNOT12, CNOT3, CNP, CNPY3, CNRIP1, CNTN2, COA6, COASY, COBL, COG1, COG8, COL4A2, COL9A2, COPE, COPS7A, CORO2B, COTL1, COX20, COX7A2L, CPEB1, CPT1A, CRAT, CRIP1, CRKL, CROCC, CRTC1, CRY2, CSDE1, CSNK2A1, CSPG4, CSRP1, CTBP1, CTIF, CTNNA1, CTNNA3, CTNND1, CTNND2, CTSD, CTU2, CUEDC2, CUX1, CXCR5, CXXC1, CYB5D2, CYFIP1, CYFIP2, CYGB, CYP51A1, CYRIA, CYTH1, DACT3, DAGLA, DAPK1, DAZAP2, DBN1, DBNDD2, DCAF11, DCLK1, DCTN5, DCUN1D2, DDIT4, DDN, DDOST, DDX17, DDX23, DDX56, DDX6, DEGS1, DELE1, DENND5A, DENND6B, DERL1, DGKD, DGLUCY, DGUOK, DHDDS, DHRS7, DIABLO, DICER1, DIPK1B, DIXDC1, DKK3, DLAT, DLC1, DLG5, DLGAP4, DLST, DMAC1, DMTN, DNAAF9, DNAJB1, DNAJB5, DNAJC30, DNAJC5, DNAJC6, DNAL1, DNM2, DNM3, DOHH, DOK5, DPP3, DPY19L3, DPYSL2, DRD1, DRD2, DRG2, DST, DSTYK, DTX1, DUSP3, DUSP5, DUSP6, DUSP8, DVL2, DYNC1H1, DYNLL2, DYRK1A, DYSF, ECH1, ECHS1, EDNRB, EEF1A2, EEF1D, EEF2, EFCAB14, EFEMP2, EGFL7, EGLN2, EGLN3, EHD2, EIF2AK2, EIF2B1, EIF2B5, EIF3F, EIF3G, EIF4EBP2, EIF4ENIF1, EIF5A, EIF5B, ELMOD1, EML2, ENO2, ENPP2, ENSA, ENTPD4, EPB41, EPB41L1, EPN2, EPS15, ERAL1, ERBB2, ERBIN, ERCC5, ERMARD, ESF1, ESS2, ETFB, EXOC1, EXOC6B, EXOSC8, EXTL2, EXTL3, EZH1, FAAP100, FADS2, FAIM2, FAM131A, FAM174A, FAM193B, FAM20C, FAM219A, FAM234A, FAM241B, FANCA, FASN, FBRSL1, FBXL16, FBXL5, FBXO21, FBXO31, FBXO41, FBXO44, FDX2, FEZ1, FGFR1, FGFR3, FHIP2B, FKBP8, FLT1, FMNL2, FNDC4, FNDC5, FRG1, FRS3, FSD1L, FUCA2, FUS, FUT8, FZR1, G3BP2, GABARAPL1, GAD1, GADD45B, GAK, GAL3ST3, GAP43, GAPDH, GAREM2, GATAD2A, GATD1, GDF1, GET4, GFUS, GHITM, GIMAP5, GIMAP7, GIT1, GLI4, GLT8D1, GLYR1, GNAI1, GNAO1, GNG11, GNPAT, GOLGA2, GOLGA7B, GOPC, GOSR1, GOT2, GP1BB, GPBP1, GPBP1L1, GPC1, GPM6A, GPR162, GPR37, GPR37L1, GPR6, GPR88, GPRC5B, GRAMD4, GRIN2B, GRINA, GSE1, GSG1L, GTF2A1, GTF3A, GUCY1B1, GZF1, H1-10, H2AX, H2AZ2, HACD3, HAGHL, HAX1, HCFC1R1, HCLS1, HDAC7, HEATR1, HECA, HECTD1, HEPACAM, HEPN1, HERC1, HERC2, HGS, HID1, HIP1, HIPK1, HIPK2, HMGB1, HNRNPA3, HNRNPDL, HNRNPF, HNRNPK, HR, HSBP1, HSP90AA1, HSP90B1, HSPA2, HSPA8, HSPA9, HTT, HYOU1, IARS2, ID3, IFIT5, IFITM10, IFNGR2, IFT172, IL17D, ILF3, IMMP1L, IMMT, IMP3, IMP4, INPP4A, INPP5A, INSR, INTS11, IP6K1, IP6K2, IPO8, IQSEC1, ISOC2, ITGB1, ITGB8, ITPK1, ITPKB, ITPR2, IVNS1ABP, JAG2, JAM3, JDP2, JKAMP, JPH3, JRK, JUND, KANK1, KAT2B, KBTBD11, KBTBD2, KCNA2, KCNB1, KCNC3, KCNH2, KCNH3, KCNIP2, KCNJ10, KCNN1, KCTD12, KCTD13, KCTD2, KHSRP, KIAA0513, KIAA2013, KIF1A, KIF1C, KIF21B, KIF3C, KIF5A, KIF5B, KIFC3, KLC2, KLF16, KLHL3, KLHL42, KMT2B, KPNA1, KXD1, L3MBTL2, LAMA5, LAMTOR4, LAPTM4A, LAPTM5, LARP6, LASP1, LBR, LDLRAD4, LENG8, LETMD1, LHFPL4, LIMCH1, LIMK1, LITAF, LMAN1, LMBRD1, LMNA, LMO2, LMO4, LMO7, LONP1, LONP2, LPCAT1, LPGAT1, LRP1, LRP10, LRP1B, LRP3, LRP6, LRRC32, LRRC47, LRRC8A, LRRFIP2, LRRN2, LRTM2, LSAMP, LSM10, LUC7L2, LZTS2, LZTS3, M6PR, MAD2L1BP, MAG, MAGI2, MAML1, MAN1B1, MAN2A2, MANBAL, MANSC1, MAP1A, MAP1S, MAP2K2, MAP3K4, MAP7, MAP7D1, MAPK11, MAPK14, MAPK4, MAPK8IP3, MAPKAPK2, MAPRE2, MAPRE3, MARK2, MARK4, MAST2, MAST3, MAT2A, MAU2, MAVS, MBD1, MBP, MBTPS1, MCAM, MCFD2, MCM7, MDH2, MEAF6, MED11, MEGF10, MESD, METTL14, MFAP3L, MFF, MFHAS1, MFN2, MGAT1, MIA2, MIB2, MICU1, MIDN, MIEF1, MIER1, MKRN2, MLC1, MLEC, MLF2, MLLT1, MLLT11, MLXIP, MME, MMP17, MOB2, MOB3A, MPDU1, MPHOSPH10, MPV17L2, MRAS, MRNIP, MROH1, MRPL22, MRPL37, MRPL38, MRPL4, MRPL58, MRPS25, MRPS26, MRPS34, MRPS6, MRS2, MSMO1, MSRB2, MT2A, MTCH1, MTCL2, MTIF3, MTNAP1, MTR, MVD, MYH14, MYH7B, MYO10, MYO18A, MYO9A, MYO9B, MYOM1, MYT1L, MZF1, N4BP1, NAA38, NACA, NACAD, NACC1, NACC2, NAP1L4, NAPB, NARS1, NASP, NAT9, NBR1, NCAM1, NCEH1, NCK2, NCKAP1, NCS1, NDFIP1, NDRG2, NDUFA8, NDUFB1, NDUFB7, NDUFC1, NDUFS7, NDUFV2, NEDD4L, NEFH, NEK9, NENF, NES, NEURL4, NFASC, NFAT5, NFATC4, NFE2L1, NFIA, NFIX, NFKBIA, NFYB, NGDN, NGRN, NHERF1, NISCH, NKTR, NLGN2, NME3, NOL10, NOP56, NOP9, NOTCH2, NOVA2, NPDC1, NPY1R, NRSN2, NRXN2, NSD1, NSF, NSFL1C, NSMAF, NT5C2, NUBP2, NUCB1, NUCKS1, NUCLEOLIN, NUP210, NXF1, NXPE3, NYAP1, OGDH, OGDHL, OGFOD1, OGFR, OLIG1, OLIG2, OSBPL5, OSBPL7, OSCP1, OSTF1, OSTM1, OXR1, OXSR1, P4HB, PAICS, PALLD, PALM, PAPOLA, PAPSS1, PAQR6, PARL, PARP1, PARVB, PBXIP1, PCBD1, PCDH7, PCGF5, PDCD6, PDCD6IP, PDE1B, PDE2A, PDE4A, PDE4B, PDE8B, PDGFA, PDGFRB, PDK2, PDLIM4, PELI1, PELI3, PELP1, PEMT, PER1, PER3, PFKFB3, PFKM, PGAP4, PGM1, PGP, PGRMC2, PHC2, PHF10, PHF20, PHF21A, PHGDH, PHLDB1, PHRF1, PHYHIP, PI4K2A, PI4KA, PI4KB, PICALM, PID1, PIGC, PIGT, PIH1D1, PIK3IP1, PIM3, PINK1, PIP4K2B, PITHD1, PKD1, PKD2, PKN1, PLAT, PLCB1, PLD3, PLEKHG3, PLK2, PLOD1, PLPP3, PLXNB1, PMP22, PMPCA, PMVK, PNISR, PNMA1, PNMA8B, PNPLA6, PNPO, POLDIP2, POLDIP3, POLL, POLR1E, POLR1G, POLR2A, POLR3E, POMGNT1, POMT1, PON2, POR, PPID, PPIL2, PPM1H, PPME1, PPP1CB, PPP1R12B, PPP1R14A, PPP1R16B, PPP1R1A, PPP1R26, PPP1R37, PPP1R7, PPP2R5A, PPP4R3A, PPP6R1, PPP6R3, PRCP, PRDM2, PRDX3, PRKAB2, PRKACB, PRKAR1A, PRKAR2B, PRKCSH, PRKD1, PRORP, PRPF19, PRPF40A, PRR18, PRRC1, PRUNE2, PSAT1, PSD2, PSEN1, PSIP1, PSMA7, PSMB1, PSMB3, PSMB4, PSMB6, PSMB7, PSMC5, PSMD2, PSMD3, PSMD4, PTBP1, PTGES2, PTGFRN, PTOV1, PTPN5, PTPRE, PTPRF, PTPRS, PTPRT, PUM1, PXMP2, QRSL1, R3HDM4, RAB10, RAB11A, RAB11B, RAB1B, RAB22A, RAB2A, RAB2B, RAB3A, RAB4B, RAB5A, RAB6A, RAB8A, RABAC1, RABGAP1, RABL6, RAD21, RALGDS, RALGPS1, RAN, RANGAP1, RAP1A, RAP1GAP, RAPGEF1, RAPGEFL1, RASD1, RBCK1, RBFOX3, RBM5, RCAN1, RCAN2, REEP2, REPIN1, RETREG2, REXO1, RFFL, RFNG, RGL1, RGS3, RHBDD2, RHOA, RHOB, RHOQ, RHOT2, RHOU, RIC8A, RIC8B, RIN1, RITA1, RMND5A, RNF10, RNF115, RNF144A, RNF157, RNF166, RNF187, RNF215, RNF220, RNMT, RNPEPL1, RPL15, RPN1, RPN2, RPS12, RPS16, RPS17, RPS5, RPS6KA2, RPS6KL1, RPTOR, RRBP1, RRP1, RSL1D1, RTEL1, RTF1, RTF2, RTL10, RTL6, RUFY1, RUFY3, RUNDC3A, RXRA, RXRG, S1PR1, SACS, SALL1, SAP30L, SARAF, SART3, SCAMP4, SCAP, SCD, SCN1A, SCN2B, SCN4B, SCPEP1, SCRIB, SCRN1, SCRN3, SDC2, SDC3, SEC16A, SEC61A1, SECISBP2L, SELENOI, SELENON, SELENOP, SELENOT, SEMA4B, SEPHS1, SEPTIN3, SEPTIN4, SERINC1, SERPINB6, SERPING1, SERPINH1, SESN3, SETD5, SETX, SEZ6L, SF3B1, SF3B2, SFSWAP, SGMS1, SGSM2, SGTA, SH2B1, SH2D5, SH3BGRL3, SH3BP2, SH3BP5L, SH3GLB1, SH3YL1, SHANK3, SHARPIN, SHISA7, SHTN1, SIDT2, SIPA1, SKI, SLAIN1, SLBP, SLC12A6, SLC1A2, SLC1A3, SLC22A17, SLC25A46, SLC2A1, SLC35B2, SLC35F3, SLC35F6, SLC37A1, SLC38A10, SLC39A1, SLC39A14, SLC39A3, SLC3A1, SLC3A2, SLC4A2, SLC4A3, SLC4A8, SLC6A1, SLC7A11, SLC8B1, SLCO2B1, SLMAP, SMAD3, SMARCA2, SMARCA4, SMARCAD1, SMG9, SMIM14, SMIM20, SMIM29, SMOX, SMPD1, SMPD3, SMUG1, SNAP25, SNAPC2, SNPH, SNRNP70, SNX1, SNX17, SNX21, SNX33, SNX9, SON, SORL1, SOWAHA, SOX10, SPATA2, SPEG, SPG7, SPINDOC, SPOCK2, SPOP, SPOUT1, SPPL2B, SPRYD3, SPSB1, SPTAN1, SQSTM1, SREBF2, SRI, SRP14, SRP68, SRP72, SRP9, SRPRA, SRRM2, SRSF3, SRSF4, SRSF5, SRSF8, SRXN1, SSBP2, SSNA1, SSRP1, SSX2IP, ST3GAL3, STARD3, STARD3NL, STARD7, STARD9, STAU1, STAU2, STIM1, STK25, STRADA, STT3A, STX16, STX1B, SUGP2, SUMO3, SUPT20H, SURF4, SV2A, SVOP, SYNE2, SYNGR1, SYNJ2, SYT11, SYT13, SZRD1, TACC2, TADA3, TAF10, TAFA5, TANGO2, TAOK1, TAOK2, TATDN2, TBC1D10B, TBC1D15, TBC1D20, TBC1D5, TBL1XR1, TBL3, TCEA2, TCERG1, TCF25, TCF4, TCTA, TCTN2, TEF, TF, TFEB, TFG, THY1, TIAM1, TIMM13, TIMM44, TJP1, TJP2, TLCD3B, TLE1, TLN1, TLN2, TM7SF2, TMED10, TMED8, TMED9, TMEM109, TMEM121B, TMEM123, TMEM126B, TMEM127, TMEM130, TMEM132B, TMEM140, TMEM14C, TMEM151A, TMEM167A, TMEM167B, TMEM175, TMEM183A, TMEM204, TMEM245, TMEM44, TMEM59L, TMEM63B, TMEM91, TMEM94, TMEM9B, TMUB2, TNFSF10, TNIP1, TNKS2, TNR, TNRC18, TNS1, TOB2, TOLLIP, TOM1, TOM1L2, TOMM22, TOMM40, TOMM70, TOR1A, TOR3A, TOX4, TPCN1, TPD52L2, TPM3, TPP1, TRAF3, TRAK1, TRANK1, TREH, TRIB1, TRIB2, TRIM2, TRIM3, TRIM37, TRIP6, TRPC4AP, TSC1, TSC22D4, TSEN15, TSLIG3A, TSPAN14, TSPAN3, TSPAN33, TSPYL4, TSSC4, TTYH1, TTYH3, TUBB4A, TULP3, TULP4, TWF2, TXNL1, TXNRD1, TYRO3, U2AF2, UBE2D4, UBE2I, UBE2Z, UBE3B, UBE3C, UBL3, UBN1, UBR3, UBR7, UBTD2, UBTF, UBXN4, UBXN6, UBXN7, UCHL1, ULK1, UMAD1, UNC5B, UQCR11, UQCRC2, USF2, USP22, USP5, UTRN, UVRAG, VAMP3, VCP, VOPP1, VPS26C, VPS37C, VPS4A, VSIR, VTI1B, VWF, WDR1, WDR26, WDR45B, WDR48, WDR7, WDR81, WDR91, WIZ, WWC1, XAB2, XRCC1, YES1, YIF1A, YIF1B, YLPM1, YWHAB, YWHAG, YWHAH, ZBTB4, ZBTB47, ZC3H3, ZDHHC3, ZDHHC8, ZER1, ZFAND2A, ZFAND5, ZFTRAF1, ZFYVE1, ZFYVE19, ZFYVE27, ZHX2, ZHX3, ZKSCAN1, ZMAT3, ZMAT4, ZMIZ1, ZNF213, ZNF24, ZNF316, ZNF317, ZNF326, ZNF395, ZNF507, ZNF579, ZNF598, ZNF605, ZNF652, ZNF664, ZNF710, ZNF783, ZNF787, ZNF84, ZNF875, ZNRF3, ZSWIM8, ZZEF1
Column: 41467_2020_20087_MOESM11_ESM.xlsx-Supplementary_Data_8B-MohammadiVg_BRNPTM
Caption: S-LDSC. We determined that the non-coding annotations retained the bulk of the overall signals (**8**)  Supplementary Dataset 8

Genes (1398): A2M, AARS1, ABAT, ABCA2, ABCD4, ABCF2, ABHD12, ABHD2, ABHD8, ABL1, ABLIM1, ABLIM3, ABR, ACAA1, ACAT1, ACIN1, ACO2, ACSBG1, ACSL1, ACSS1, ACTB, ACTG1, ACTN4, ACTR1A, ACTR1B, ACTR3, ADAMTS1, ADAMTSL2, ADAR, ADARB1, ADCY2, ADCYAP1R1, ADGRB1, ADGRG1, ADIPOR2, ADISSP, ADO, ADORA1, ADPGK, AGAP1, AGGF1, AGPAT5, AHCYL2, AHSA1, AIFM3, AIG1, AKAP1, AKAP12, AKAP6, AKT2, ALCAM, ALDH1A1, ALDH3A2, ALDH6A1, ALKBH5, AMOTL2, AMPD2, AMPH, AMY2B, ANK3, ANKRD17, ANKRD40, ANKS1A, ANTKMT, ANXA6, AOPEP, AP1B1, AP2A2, AP2B1, AP2M1, AP3B1, AP3S2, APBA1, APC, APEX1, APH1B, APOE, APOLD1, APPL1, AQP4, ARAP1, ARF3, ARFGAP2, ARHGAP23, ARHGAP35, ARHGDIB, ARHGEF10L, ARHGEF11, ARHGEF12, ARHGEF40, ARHGEF7, ARL1, ARL6IP5, ARMH3, ARNT2, ARPC5, ARSA, ARVCF, ASAH1, ASB1, ASCC2, ASPSCR1, ATG9A, ATP10A, ATP11A, ATP13A2, ATP1A2, ATP1A3, ATP1B2, ATP2B2, ATP5F1C, ATP5PO, ATP6V1C1, ATP6V1E1, ATP8A1, ATXN1L, ATXN7L3, ATXN7L3B, AXIN1, AZIN1, BACE1, BAG5, BBS1, BCAM, BCAN, BCAP29, BCAR1, BCAS1, BCAS2, BCL2L13, BCL2L2, BCL6, BCR, BET1L, BLTP1, BLVRA, BNIP3, BNIP3L, BPNT2, BRAT1, BRD3OS, BRF1, BRMS1, BRSK2, BRWD1, BSDC1, BSG, BTBD1, BTBD2, BTBD6, BTRC, C14orf119, C19orf12, C19orf53, C1orf198, C2CD2, C3orf70, C6orf62, C6orf89, CAB39, CACNG4, CACYBP, CADM3, CALCOCO1, CALCOCO2, CALM1, CALM3, CAMTA2, CANX, CAPN10, CAPN15, CAPN2, CARD19, CARNS1, CAVIN1, CBL, CBX1, CBX6, CBX7, CBY1, CC2D1A, CCAR2, CCDC107, CCDC124, CCDC152, CCDC159, CCDC88A, CCDC9, CCDC90B, CCDC92, CCND3, CCSER2, CCT6A, CCT7, CD4, CDC123, CDC27, CDC34, CDC37L1, CDC42BPB, CDC42EP1, CDC42EP4, CDH5, CDIP1, CDK10, CDK17, CDK5RAP3, CDK9, CDKN1B, CDS2, CELSR2, CEND1, CEP164, CERK, CERS2, CERS4, CFDP1, CFL2, CGNL1, CHD2, CHD5, CHGB, CHID1, CHLSN, CHMP1A, CHMP2B, CHMP4A, CHMP6, CHMP7, CHP1, CHST6, CIC, CINP, CIPC, CKB, CLASP1, CLASP2, CLCN3, CLCN7, CLDN5, CLEC11A, CLIC4, CLINT1, CLIP1, CLIP2, CLPTM1, CLU, CMC2, CMPK1, CMTM5, CMTM6, CNN3, CNOT1, CNP, CNRIP1, CNTFR, COBL, COL4A2, COL9A2, COLGALT1, COMT, COPE, COPS7A, CORO1C, CORO2B, COTL1, COX7A2L, CPEB1, CPLX1, CPLX2, CPNE3, CPOX, CPT1A, CRCP, CRY2, CRYL1, CSE1L, CSF1R, CSNK2A1, CTIF, CTNNA1, CTNNA3, CTNND1, CTU2, CUL2, CUX1, CX3CL1, CXXC1, CYB5B, CYB5R3, CYFIP2, CYRIA, CYTH1, CYTH3, DAAM2, DAD1, DAG1, DAGLB, DAP, DAPK3, DAZAP2, DBNDD2, DBNL, DDA1, DDAH1, DDIT4, DDOST, DDX17, DDX24, DDX27, DDX49, DDX56, DEGS1, DELE1, DENND11, DENND2A, DENND3, DGCR2, DGCR6L, DGCR8, DGKD, DGLUCY, DGUOK, DHDDS, DHX38, DICER1, DIMT1, DIPK1B, DIS3L, DLC1, DLG2, DLG4, DMAC1, DNAAF9, DNAJA3, DNAJA4, DNAJB1, DNAJC10, DNAJC5, DNAJC6, DNM3, DNTTIP2, DOCK5, DOCK9, DPCD, DPH3, DPP7, DPP8, DPYSL2, DRC5, DST, DSTYK, DTNA, DTYMK, DUSP3, DUSP8, DVL3, DYNC1I1, DYNLL2, E4F1, EAF1, ECE1, ECH1, ECHS1, EDIL3, EDNRB, EEF1A2, EEF1D, EEF2, EFEMP2, EFHD1, EGFL7, EGLN2, EHD3, EIF2AK1, EIF2B1, EIF2B2, EIF3G, EIF3L, EIF4G1, EIF5B, ELAC2, ELFN2, ELP1, ELP2, EMC10, EMP1, ENO2, ENPP2, ENTPD4, ENTPD5, ENTR1, EPB41L1, EPDR1, EPHX1, EPN2, EPRS1, ERCC1, ESF1, ETFB, EVI2A, EVI5L, EVL, EXOC1, EXOC2, EXOC7, EXTL2, EZH1, FA2H, FAIM2, FAM120A, FAM120AOS, FAM120B, FAM131A, FAM162A, FAM168A, FAM174A, FAM177A1, FAM181B, FAM20C, FAM219A, FAM241B, FARP1, FASN, FBRSL1, FBXL17, FBXL5, FBXO2, FBXO44, FDFT1, FDX2, FHIP2B, FKBP15, FKBP1A, FLOT2, FLT1, FMNL2, FNBP1, FNDC4, FOXRED1, FRMD4A, FRS2, FRS3, FSCN1, FTO, FUCA2, FUS, FZR1, G6PC3, GABARAPL1, GADD45B, GAK, GALC, GALNT15, GALNT18, GALNT2, GAPDH, GATAD2A, GATAD2B, GATB, GDE1, GDI2, GET4, GFER, GFM1, GIMAP7, GIPC1, GLG1, GLRX5, GLS, GLT8D1, GLUL, GLYR1, GM2A, GMPR, GNA12, GNAI1, GNAO1, GNB4, GNG11, GNG12, GNG7, GNS, GOLGA3, GOLGA7, GOLGA7B, GOLGB1, GOLT1B, GOPC, GOT2, GP1BB, GPBP1, GPBP1L1, GPC1, GPCPD1, GPM6A, GPN1, GPR107, GPR146, GPR37, GPRC5B, GPX4, GRAMD1A, GRAMD1B, GRAMD4, GRINA, GSTA4, GSTP1, H2AZ2, H3-3B, H6PD, HACD3, HACL2, HCN2, HDAC5, HDGFL2, HDLBP, HEPACAM, HEPN1, HERC1, HERC2, HID1, HIPK2, HMG20A, HMGCS1, HMGN3, HMGN4, HNRNPDL, HNRNPK, HNRNPUL1, HR, HRAS, HS1BP3, HSBP1, HSDL1, HSP90B1, HSPA8, HSPA9, HSPB8, HSPD1, HTT, HYOU1, ID3, IFI30, IFIT3, IFITM10, IFNGR2, IGSF21, IGSF8, IL17D, IL4R, ILF3, ILK, IMMT, INAFM1, INF2, ING5, INPP1, INPP5B, INPP5E, INSYN1, INTS8, IP6K1, IP6K2, IQSEC1, IRF2BP2, IRF3, IRGQ, ISOC2, IST1, ITGAV, ITGAX, ITGB4, ITGB8, ITIH5, ITM2C, ITPK1, ITPKB, ITSN1, IZUMO4, JAM2, JAM3, JMJD1C, JOSD1, KANK1, KAT14, KAZN, KBTBD11, KBTBD2, KCNAB2, KCNJ10, KCNQ3, KCTD12, KCTD13, KCTD2, KDM4C, KEAP1, KHSRP, KIAA0513, KIAA2013, KIF1A, KIF1C, KIF3C, KIF5A, KIFAP3, KLC1, KLHL2, KLHL22, KLHL3, KLHL42, KRAS, L3MBTL2, LAMA5, LANCL1, LANCL2, LAPTM5, LCP1, LEMD2, LENG8, LGI4, LIMCH1, LIMK2, LITAF, LMAN1, LMBRD1, LMBRD2, LMNA, LMO2, LMTK1, LPGAT1, LRCH4, LRP3, LRRC32, LRRC8A, LRRFIP2, LSAMP, LSM10, LTAP1, LUC7L2, LUZP2, LZTR1, LZTS3, M6PR, MACF1, MACROD1, MAEA, MAFK, MAG, MAN1B1, MAN2A1, MAN2A2, MANBAL, MAP1A, MAP2K2, MAP3K11, MAP4, MAP4K4, MAPK1, MAPK8, MAPK8IP3, MAPKAPK3, MAPRE2, MAPRE3, MAT2A, MAU2, MAX, MBD2, MBD3, MBOAT7, MCAM, MCC, MCM7, MDH2, ME3, MEAF6, MED10, MED11, MED24, METRNL, MFN2, MFSD6, MGAT1, MGAT3, MGAT5, MGLL, MGST3, MICAL1, MICU2, MINDY2, MKLN1, MKNK2, MKRN2, MLC1, MLXIP, MMADHC, MMEL1, MMUT, MOBP, MPC1, MPC2, MPDU1, MPHOSPH10, MPI, MPP2, MPRIP, MPZL1, MRAS, MRFAP1, MROH1, MRPL10, MRPL35, MRPL38, MRPL4, MRPL51, MRPL58, MRPS14, MRPS22, MRPS26, MSANTD4, MT2A, MTNAP1, MTSS2, MTURN, MVB12B, MXI1, MYBPC1, MYH10, MYH11, MYH14, MYH9, MYLK, MYO9B, MYRF, NACA, NACAD, NACC2, NAGK, NAP1L1, NAPB, NAPG, NARS1, NASP, NAT9, NBN, NCAM1, NCAPD2, NCBP2, NCBP2AS2, NCKAP1, NCOR2, NCS1, NDFIP1, NDRG1, NDRG2, NDRG4, NDUFA8, NDUFC2, NDUFS2, NDUFS4, NDUFS7, NEBL, NEFH, NELFCD, NENF, NF1, NF2, NFASC, NFIC, NFKBIA, NHERF1, NIBAN2, NIPSNAP1, NIPSNAP2, NLGN2, NMT1, NOLC1, NOP56, NOP9, NOTCH1, NR3C1, NRBP2, NRDC, NRIP3, NRXN2, NSG2, NSL1, NSRP1, NT5C2, NTRK2, NTRK3, NUB1, NUCB1, NUCKS1, NUDT3, NUP54, NXF1, OAT, OBSL1, OGDH, OGDHL, OLA1, OPA1, OPALIN, OS9, OSER1, P2RX7, PADI2, PAFAH1B1, PAICS, PAK4, PALM, PAM, PAMR1, PANX2, PAPSS1, PAQR4, PAQR6, PARP1, PARVB, PBXIP1, PCDH9, PCMT1, PDE1B, PDE9A, PDGFRB, PDHB, PDLIM4, PDXK, PDXP, PFKM, PFKP, PGLS, PGP, PGS1, PHC2, PHF10, PHF11, PHGDH, PHLDA3, PHLDB1, PHRF1, PI4K2A, PICALM, PID1, PIEZO1, PIK3IP1, PIK3R1, PIM3, PINK1, PIP4K2B, PIP5K1C, PITHD1, PKD1, PKN1, PLCD3, PLD2, PLD3, PLEKHA6, PLEKHG3, PLEKHH1, PLEKHM2, PLEKHO2, PLOD1, PLPP2, PLPP3, PMEPA1, PMP2, PMP22, PMPCA, PMVK, PNKD, PNMA1, PNN, PNPLA2, PNRC2, PODXL, POLDIP3, POLR1D, POLR2A, POLR2E, POLR2L, POMGNT2, POMT1, POMT2, POR, POU6F1, PPFIA3, PPFIA4, PPIG, PPIL2, PPM1A, PPM1G, PPM1L, PPP1CB, PPP1R12B, PPP1R15A, PPP1R9B, PPP2R2C, PPP2R5A, PPP6R1, PRCP, PRDM2, PRDX3, PREPL, PREX1, PRKAB1, PRKAR1A, PRKAR1B, PRKCA, PRKCSH, PRKRIP1, PRNP, PRPF19, PRR18, PRRC2C, PRUNE2, PSEN1, PSMA4, PSMB1, PSMB6, PSMB7, PSMC5, PSMD13, PSMD3, PSMD4, PSMF1, PSMG2, PTGDS, PTK2, PTOV1, PTPA, PTPRA, PTPRB, PTPRD, PTPRF, PTPRS, PTTG1IP, PUM2, PVALB, PYCR2, PYGB, QKI, R3HCC1, R3HDM2, RAB10, RAB11FIP3, RAB11FIP5, RAB1B, RAB22A, RAB2A, RAB30, RAB31, RAB35, RAB3A, RAB40C, RAB4A, RAB4B, RAB5A, RAB6A, RAB6B, RABAC1, RAC1, RAD21, RAD23B, RALB, RAMP2, RAMP3, RANGAP1, RAP1A, RAP1GAP, RAP2A, RBCK1, RBM23, RBM5, RBMS3, RDX, REEP5, REPIN1, RERE, RETREG2, RETREG3, REX1BD, RFFL, RFNG, RFX5, RGCC, RGMA, RGS3, RHOA, RHOB, RHOBTB2, RHOBTB3, RIDA, RILPL1, RIOK3, RMND5A, RNF114, RNF115, RNF157, RNF187, RNF20, RNF220, RNPEP, RPL15, RPL37, RPN1, RPS12, RPS16, RPS5, RPS6KA2, RPTOR, RRBP1, RRP1, RSAD1, RSRP1, RTF2, RTL6, RUNDC3A, RXRA, S100B, SACM1L, SAMD4A, SAMHD1, SAMM50, SAP18, SAP30L, SAR1A, SBF1, SCAF1, SCAMP2, SCCPDH, SCD, SCD5, SCPEP1, SCRIB, SCRN1, SDC3, SDC4, SEC13, SEC14L2, SEC14L5, SEC16A, SEC22C, SEC61A1, SEC61A2, SECISBP2L, SELENOI, SELENOK, SELENON, SELENOT, SEPTIN11, SEPTIN3, SEPTIN4, SEPTIN9, SERINC1, SERP1, SERPINB6, SERPINE2, SERPINH1, SF3A3, SFSWAP, SFT2D1, SFXN1, SGCB, SGIP1, SGSM2, SH3BP2, SH3GL1, SH3PXD2A, SHTN1, SIN3B, SIPA1L2, SIRT2, SIVA1, SLBP, SLC11A2, SLC1A2, SLC1A3, SLC23A2, SLC25A10, SLC25A29, SLC25A37, SLC27A1, SLC2A1, SLC31A2, SLC35G2, SLC38A1, SLC38A10, SLC39A1, SLC39A3, SLC3A1, SLC41A1, SLC41A3, SLC43A2, SLC44A2, SLC48A1, SLC4A2, SLC66A2, SLC6A1, SLC6A11, SLC6A3, SLC9D1, SLCO4A1, SLK, SMARCA4, SMARCAD1, SMG6, SMOX, SMPD1, SMUG1, SMYD3, SNAP23, SNAP25, SNAPIN, SNCG, SNF8, SNN, SNPH, SNRNP200, SNRNP70, SNRPA, SNW1, SNX21, SNX27, SNX30, SNX6, SNX8, SON, SORBS1, SORBS2, SORBS3, SORL1, SOX10, SOX13, SOX8, SOX9, SPCS1, SPG21, SPOCK2, SPPL2B, SPPL3, SPRED1, SQSTM1, SREBF2, SRGAP2, SRGN, SRP14, SRP68, SRPK2, SRPRA, SRRM2, SSBP2, SSU72, STAB1, STAT3, STAU1, STK25, STRADA, STRN4, STX16, STX1B, STX7, STXBP3, STYXL1, SUDS3, SULF2, SUMF2, SUN1, SUPT20H, SURF4, SURF6, SYNGR1, SYNJ2, SYT11, SYT17, SZT2, TAB2, TACC1, TADA3, TAF10, TAF13, TAGLN3, TANC1, TANGO2, TAOK1, TAOK2, TAPT1, TARBP1, TATDN2, TBC1D10B, TBC1D12, TBC1D13, TBC1D14, TBC1D15, TBC1D17, TBC1D20, TBC1D5, TBCD, TBL1XR1, TBL3, TECPR1, TECPR2, TF, TFCP2, TFEB, TFRC, TGFA, TGFB1, TGOLN2, THAP4, THEM6, THEMIS2, THUMPD1, THY1, TIMM10B, TIMM17A, TIMMDC1, TLE2, TLE5, TLN2, TM9SF3, TMBIM1, TMCC2, TMCC3, TMED10, TMED2, TMED5, TMEM109, TMEM123, TMEM127, TMEM130, TMEM132A, TMEM14C, TMEM167A, TMEM175, TMEM179, TMEM183A, TMEM184B, TMEM204, TMEM218, TMEM222, TMEM245, TMEM25, TMEM259, TMEM43, TMEM59L, TMEM9, TMEM94, TMOD2, TMTC1, TMUB2, TNFAIP2, TNFSF12, TNIP1, TNIP2, TNK2, TNPO2, TNPO3, TNR, TNRC18, TOLLIP, TOM1, TOM1L2, TOMM22, TOMM70, TOR1AIP1, TOX4, TPCN1, TPD52L2, TPM3, TPP1, TRAK1, TRAK2, TRAP1, TRAPPC6B, TRAPPC8, TREH, TRIL, TRIM41, TRIM56, TRIP6, TSC22D4, TSPYL1, TSPYL4, TTC7A, TTYH1, TTYH2, TTYH3, TUB, TUBA1B, TUBB3, TUBB4A, TUBG2, UBAC1, UBAC2, UBALD2, UBAP2L, UBE2G2, UBE2I, UBE2J1, UBE2R2, UBE2Z, UBE3B, UBE3C, UBL3, UBN1, UBR2, UBR4, UBTF, UBXN11, UCHL1, ULK1, UNC5B, USF1, USF2, USP10, USP12, USP22, VAMP1, VAMP2, VAMP3, VAMP5, VAPA, VASH1, VAT1, VCAN, VEGFA, VPS11, VPS13C, VPS26A, VPS35L, VPS36, VPS37A, VPS41, VSIR, VSTM2L, VTI1B, VWA5A, WASF3, WASL, WBP1L, WDR1, WDR26, WDR45B, WDR48, WDR7, WDR82, WFDC1, WFS1, WIPI2, WNK1, WSB2, WWC1, WWP2, XPC, XRCC1, XYLT1, YIF1B, YPEL2, YPEL5, YTHDC2, YWHAB, YWHAG, ZBTB14, ZBTB4, ZBTB47, ZBTB7B, ZC3H11A, ZC3H13, ZC3H7A, ZC3H7B, ZCCHC17, ZCCHC24, ZCRB1, ZDHHC22, ZDHHC6, ZDHHC8, ZER1, ZFAND5, ZFP90, ZFYVE21, ZHX2, ZKSCAN1, ZMAT3, ZMIZ1, ZNF24, ZNF317, ZNF326, ZNF536, ZNF580, ZNF638, ZNF652, ZNF664, ZNF768, ZNF84, ZNHIT6, ZSCAN18, ZYG11B
Column: 41467_2020_20087_MOESM11_ESM.xlsx-Supplementary_Data_8B-MohammadiVg_BRNSNG
Caption: S-LDSC. We determined that the non-coding annotations retained the bulk of the overall signals (**8**)  Supplementary Dataset 8

Paper: PMC7721881 (part 66 of 81)
